Gene lists read by software from the paper's tables and supplementary files (Rummagene). Names were converted to human gene symbols, whatever the organism studied; row order is not kept.

Genes (5): RAD50, MCM9, RPA1, MCM8, MRE11
Column: ncomms8744.pdf-7-Unnamed_0

Paper: PMC4525285
